Paper: PMC8989468
Source: Rummagene, which extracts columns of genes from supplementary tables. Genes are given as human symbols even where the study used another organism, and not in the table's order.

Column: Table_1.xlsx-YAP_KO_TNF_vs_WT_TNF_ref-Unnamed_1
Caption: Click here for additional data file
Genes (473): ACAA2, ACACA, ACACB, ACSL4, ACSM3, ACTA2, ACTR1A, ACVRL1, ADAM17, ADAM9, ADCY7, ADIPOR1, ADPGK, AKT1, ALAD, ALDH3A2, ALDH7A1, ALDH9A1, AMOTL1, AMOTL2, ANAPC1, ANAPC10, ANAPC7, AP1G1, AP1S1, AP2S1, APC, APLP2, APP, ARHGAP35, ARHGEF2, ARHGEF6, ARRB1, ATF4, ATF7IP, ATG101, ATG2B, ATOX1, ATP6V1E1, ATP6V1F, ATP7A, BANF1, BAX, BCAP31, BCL2, BCL2L1, BRAF, BRPF3, BST2, C5, CALM1, CASP3, CASP4, CASP6, CASP7, CASP8, CAT, CBL, CCL2, CCN2, CCNA2, CCS, CD44, CDH2, CDK4, CDKN1A, CDKN2C, CDON, CEBPA, CFI, CFLAR, CHMP4B, CHUK, CKAP4, COL14A1, COL1A1, COL4A1, COL4A2, COL5A1, COL7A1, COX6A1, COX6B1, COX7B, COX7C, CPT1A, CREB1, CREB3, CREBBP, CRK, CRKL, CSNK1A1, CSNK1D, CSNK1E, CSNK1G3, CSNK2A1, CSNK2B, CTBP2, CTNNB1, CTNND1, CTSB, CTSD, CTSL, CUL1, CUL3, CXCL10, CXCL16, CXCL2, CXCL8, CXCR4, CYCS, CYFIP1, CYP1A1, CYP2J2, DAPK1, DAXX, DDIT3, DEPDC5, DERL1, DERL2, DIAPH1, DLL1, DOCK1, DUSP7, DUSP8, DYNLL1, E2F4, EEF2K, EGFR, EGR1, EHMT1, ELOVL6, EP300, EP400, EPAS1, EPHX2, ERC1, ERN1, ERO1A, ERP29, F11R, F8, FABP5, FADD, FAS, FASN, FGF2, FLI1, FLNB, FLT1, FN1, FNIP2, FRS2, FST, FURIN, FZD2, FZD5, GAB1, GAS1, GATA3, GCNT1, GLI2, GLI3, GNB4, GNG2, GNPTAB, GOT2, GPC4, GPX3, GRB10, GREM1, GSK3B, HADH, HADHA, HCFC1, HDAC4, HIF1A, HIKESHI, HLA-A, HLA-B, HLA-DPA1, HLA-DQA1, HLA-E, HLA-F, HLA-G, HMGCS2, HMOX1, HSBP1, HSD17B4, HSP90AA1, HSP90AB1, HSPG2, HTRA2, ICAM1, IFI27, IFI35, IFI6, IFNGR1, IGF1R, IKBKB, IL18R1, IL1RAP, IL6ST, ILK, INPP5D, INSR, IQGAP1, IRF1, IRF3, IRF8, IRS1, ISG15, ISG20, ITCH, ITGA1, ITGA4, ITGA5, ITGB1, ITPR2, JAG1, JAG2, JAK1, JAK2, JMJD4, JUN, KANSL1, KAT6A, KDM2A, KDM3B, KIF3A, KLF5, KMT2D, KRAS, LAMA3, LAMC1, LAMTOR2, LAMTOR4, LATS1, LATS2, LDLRAP1, LEPR, LGALS3, LGMN, LIPA, LIPG, LOX, LOXL1, LOXL2, LOXL4, LPCAT1, LPL, LRP1, LRP2, LRP6, LYN, MAF, MAML1, MAML2, MAML3, MAP1LC3A, MAP2K1, MAP3K1, MAPK1, MAPK11, MAPK8, MAPK9, MBTPS2, MECP2, MEF2A, MET, MFAP3, MKI67, MLXIPL, MMP14, MMP16, MMP2, MMUT, MOB1B, MTMR4, MTOR, MYD88, MYLK, NCAM1, NCEH1, NCK2, NCOA2, NCOR2, NCSTN, NDUFA1, NDUFB5, NDUFB6, NDUFB8, NDUFC1, NDUFS3, NDUFS5, NEDD8, NF1, NFKB1, NID1, NID2, NOTCH1, NOTCH2, NOTCH3, NOTCH4, NPC1, NPHP4, NR1H2, NR1H3, NRIP3, NRP2, NUMB, OAS1, OCLN, OGT, P3H3, P4HB, PANX1, PARP1, PARP4, PC, PCCB, PDE3B, PDHA1, PELI1, PELI2, PGM1, PHLPP1, PIDD1, PIK3C3, PIK3CA, PIK3CB, PIK3R4, PLCB3, PLCG1, PLCG2, PLPP4, PNPLA3, PPARA, PPARD, PPARG, PPARGC1A, PPM1A, PPP2CA, PRDX1, PRDX6, PREX1, PRKAA1, PRKAB2, PRKACA, PRKACB, PRKAG1, PRKAG2, PRKCA, PRKDC, PROS1, PSEN2, PSENEN, PSMB1, PSMB7, PSMB8, PSMC3, PSMD13, PTCH1, PTGER4, PTK2, PTK2B, PTPA, PTPN1, PTPN11, PTPN12, PTPN6, RAC1, RAC3, RAP1B, RAPGEF1, RAPGEF2, RBX1, RELA, RELB, RNF111, RNF152, ROCK2, RORA, RPS27A, RPS6KB2, S100A4, SCD, SCIN, SDC3, SEC24C, SEC61B, SEH1L, SELENOS, SERPINF1, SERPING1, SERPINH1, SIL1, SIRT1, SKI, SKP1, SKP2, SLC25A10, SLC25A13, SLC37A4, SMAD2, SMAD3, SMAD4, SMAD6, SMARCC2, SMURF1, SNAI2, SOD1, SORBS1, SOS1, SP1, SP3, SPOP, SPOPL, SRC, SREBF1, SSR2, SSR4, STAT1, STAT3, STAT5A, STAT5B, STK4, SUFU, SUGT1, SYK, TBC1D4, TBL1XR1, TCF7L1, TCF7L2, TGFB1, TGFB1I1, TGFBR1, TGFBR2, THBS1, THBS3, TIMP1, TIMP2, TJP1, TJP2, TLN1, TNF, TPR, TRADD, TRAF2, TRAF6, TRIB3, TRRAP, TXN, TXN2, TXNDC5, UBA52, UBE2D2, UBE2N, UBE4B, UQCRB, UQCRFS1, UQCRH, VAMP8, VEGFA, VEGFB, VIM, WWC1, XBP1, XIAP, YWHAB, YWHAE, YWHAG, YWHAQ, ZFYVE16
